Source: Rummagene, which extracts columns of genes from supplementary tables. Genes are given as human symbols even where the study used another organism, and not in the table's order.

Genes (306): ABCB10, ACBD3, ADD3, AFF4, AGL, AGPAT5, AKAP11, ALG10, ANKIB1, ANKRD40, AP1AR, ARAP2, ARHGAP5, ARL13B, ARL6, ATMIN, ATXN7, B3GALT2, B4GALT6, BAG5, BBS10, BCLAF1, BDP1, BIRC3, BLOC1S6, BMAL2, BRIP1, BTAF1, BTBD1, C2CD5, C2orf69, C6orf120, CASP8AP2, CBLL1, CCDC170, CCDC85B, CCNL1, CCNT1, CCNT2, CD164, CD2AP, CD302, CD38, CD47, CD84, CDC50A, CEP120, CEP78, CFAP97, CLN5, CMTR2, CNOT6L, CNTRL, CPEB4, CPNE1, CSGALNACT2, CTSO, CUL4A, DCAF17, DDX21, DDX3Y, DENND4C, DFFB, DIP2A, DIS3, DNAJB14, DTHD1, EDEM3, EDRF1, EEA1, ELK4, ENPP4, ERBIN, ESYT2, ETNK1, EXOC8, FAM91A1, FBXL3, FEM1B, FGFR1OP2, FIBCD1, FMR1, FOXN2, GABPA, GBP3, GEN1, GLCE, GMFB, GNA13, GNPTAB, GOPC, GPR15, GPR180, GSAP, GSTCD, GTF2H3, GTF3C3, HACE1, HAUS6, HIPK3, HMGXB4, HOOK1, HP1BP3, HSPA13, HUS1, IL6ST, IL7R, IREB2, ITGA4, ITGAV, ITGB8, JRKL, KBTBD6, KCNA3, KIAA1586, KLF3, KLHL24, KLHL42, KLHL9, KLRF1, KMT2C, KRAS, LATS1, LGSN, LIG4, LMAN1, LNPEP, LTN1, LYSMD3, LYST, MAF, MAP3K2, MAP9, MARCHF6, MATR3, MBLAC2, MBNL1, MBNL2, MBTPS2, MED23, MEX3C, MIER3, MOB1B, MTHFD2, MYBL1, N4BP2, NAP1L2, NCAPG2, NCOA2, NCR3LG1, NHLRC3, NIN, NIPSNAP2, NKTR, NRAS, NRP2, NUDT21, NUS1, NXT2, OGT, OSBPL8, OTUD3, OTUD4, OTUD6B, PANK3, PAPOLG, PCMTD2, PCNP, PDE12, PDIK1L, PHF6, PHIP, PHLDB2, PIGF, PIK3C2A, PIKFYVE, PLCXD2, PNRC2, POLR2M, PPIP5K2, PPM1A, PPP1CB, PPP1R12A, PRP4K, PRPF38B, PTGER4, PURA, RAB11FIP2, RAB12, RAB39A, RAB6C, RANBP6, RAP1B, RAP2A, RBAK, RBM25, REEP3, RELCH, RHOU, RP2, SACS, SEPSECS, SH3RF1, SHPRH, SKIL, SLC16A6, SLC25A36, SLC25A46, SLC30A1, SLC30A7, SLC35B3, SLC38A1, SLFN11, SLFN5, SMAD5, SMARCA5, SMARCAD1, SMARCE1, SMC4, SMCHD1, SMG1, SP4, SPRTN, SREK1, SRSF10, SRSF6, STK26, SUCO, SYNCRIP, TAB3, TAF10, TASOR, TDG, TGFBR1, TGFBR3, THAP12, THAP5, TMED5, TMED7, TMEM123, TMEM245, TMEM64, TMTC3, TMX1, TMX3, TOB1, TOGARAM1, TP53INP1, TPP2, TPT1, TRAPPC10, TRAPPC11, TRIM59, TRMT112, TRMT6, TXK, U2SURP, UBE4A, UBXN4, UFL1, UFM1, UHMK1, UPF3A, USP1, VCPIP1, VPS36, WASHC4, WDR36, WSB1, XPO1, XRN1, YOD1, YTHDC2, YTHDF3, ZBTB11, ZBTB33, ZBTB41, ZBTB6, ZDHHC21, ZFY, ZKSCAN1, ZKSCAN8, ZNF12, ZNF189, ZNF23, ZNF236, ZNF24, ZNF28, ZNF280D, ZNF292, ZNF326, ZNF354C, ZNF468, ZNF518A, ZNF614, ZNF623, ZNF644, ZNF655, ZNF677, ZNF684, ZNF699, ZNF700, ZNF736, ZNF770, ZNF772, ZXDB
Column: 41598_2025_13383_MOESM2_ESM.xlsx-Table_S5-Table_S5_Clusters_of_co-regulated_genes_identified_by_clust_Columns_are_A_the_genes_of_the_V_cluster_B_the_genes_of_the_A_cluster

Genes (312): ACAA1, ACTR1A, ADAP1, ADAT3, AGPAT2, AKAP7, AKAP8L, ALAS1, ALPL, AMBRA1, AMN, ANKH, ANO10, ANXA3, ANXA9, APC, APOO, ARF5, ARID3B, ARID5A, ARID5B, ASPRV1, ASPSCR1, ATAD3A, ATG4B, ATG4D, ATP5F1D, ATP6V0B, ATP6V0D1, AXIN1, B3GALT4, B3GAT3, B9D2, BANP, BASP1, BBC3, BBX, BCL2L12, BCL3, BLOC1S3, BLVRA, BRMS1, BTBD2, CAPG, CARS1, CCDC61, CCNJL, CCS, CD59, CDA, CDK5, CERS6, CHRNA10, CLCN5, COL5A3, COL9A3, COPE, CPTP, CRB2, CST7, CTDP1, CUEDC2, CXCR1, CYSTM1, DAPK3, DAXX, DBN1, DCP1A, DDA1, DDAH2, DENND1A, DGAT2, DHRSX, DOCK4, DOK4, DPYD, DTNBP1, DTX2, DVL2, ECH1, ECHS1, EFNA1, EHMT1, EPHA1, EPHB6, ERF, ESR1, ESR2, FAAP20, FAM161B, FAM50A, FBXL19, FER, FFAR2, FHOD1, FKBP4, FKBPL, FLOT1, FLOT2, FLYWCH2, FUT7, FXR2, GALE, GALK1, GCNT1, GLIPR2, GNA15, GPD2, GPM6B, GPR35, GPSM3, GRAMD1A, GSDMD, GSS, H2AX, HCAR2, HCK, HDAC5, HEYL, HLX, HMG20B, HMGA1, HSF1, HSPA1B, HSPA1L, IDE, IFITM2, IL12RB2, IL4R, IMPDH1, INTS5, ITPKC, ITPR2, KCND1, KCNJ15, KCNQ1, KLF16, KLHL22, KREMEN1, KRT23, LEPR, LIMK2, LRP3, LRSAM1, LYPLA2, MAD2L2, MAML3, MAP1LC3A, MARK4, MED16, MICU1, MIF4GD, MLLT1, MOB2, MPV17L2, MRPL28, MSRA, MSRB1, MSRB2, MVB12A, MVD, MXD3, MYO5A, MYO7B, MYPOP, NFE2, NFKBIE, NFKBIL1, NIBAN2, NLRX1, NPC1, NR1H2, NR2F6, NUBP2, NUDC, OPHN1, OPRL1, ORM2, OTX1, PACSIN2, PAF1, PANK4, PANX2, PDZD7, PEF1, PFKFB3, PGM1, PHF23, PLCD1, PLD3, PLEKHN1, PLIN3, POR, PPARD, PPME1, PPP2R5D, PPP4C, PRCC, PRELID1, PRICKLE3, PRR14, PRXL2B, PTDSS2, RAB11FIP4, RAB36, RAB3A, RAB43, RABGAP1, RALY, RFLNA, RFX2, RHOG, RILPL1, RNASEK, RNF5, RPS27L, RPS28, RPTOR, RUVBL2, RXRB, S100A11, S1PR4, SAC3D1, SAFB, SCYL1, SELENOM, SERTAD1, SESN2, SETBP1, SGTA, SH2B2, SH3GL1, SHISA8, SIGLEC7, SIPA1L1, SIRT6, SLC25A1, SLC27A1, SLC29A2, SLC50A1, SLC75A1, SNAI3, SOX6, SPHK1, SPINK8, SPNS2, SPRYD3, SPTLC1, SQOR, ST3GAL4, STARD3, STK11, SULT1A1, TADA3, TALDO1, TBC1D10B, TBC1D3L, TBKBP1, TFEB, TIPE2, TMEM187, TMUB1, TNFRSF10C, TNFRSF12A, TNIP2, TNRC6A, TOP3B, TP53I11, TPM2, TPRA1, TPRN, TRAF2, TRAPPC6A, TRIM39, TRIOBP, TRPS1, TSEN34, TSG101, TSPAN33, TSPO, TUBA4A, UBAC1, UBAP1, UBASH3B, UBE2M, USF1, UTF1, VAV1, VPS37C, WDR46, WNK2, XPR1, XRCC3, YIPF1, ZBTB45, ZC3H3, ZFP2, ZNF219, ZNF282, ZNF408, ZNF438, ZNF444, ZNF467, ZNF524, ZNF574, ZNF609, ZNF622, ZNF672, ZNF775, ZNF787, ZNF821, ZYG11B
Column: 41598_2025_13383_MOESM2_ESM.xlsx-Table_S5-Unnamed_1

Paper: PMC12297618
